Paper: PMC12378236 (part 5 of 16)
Source: Rummagene, which extracts columns of genes from supplementary tables. Genes are given as human symbols even where the study used another organism, and not in the table's order.

Column: 41467_2025_62523_MOESM11_ESM.xlsx-Fig_5a-g-Unnamed_39
Genes (1527): AAAS, AASS, ABCB7, ABCC4, ABHD6, ABI2, ABRAXAS1, ACACA, ACADM, ACAT2, ACLY, ACOT7, ACP1, ACSL4, ACTL6A, ACVR2B, ACYP1, ADAMTS6, ADD2, ADGRB3, ADGRG1, ADH5, ADISSP, ADSL, AEN, AFDN, AFF2, AGBL5, AGPAT4, AGPAT5, AGTPBP1, AHCY, AHCYL2, AHI1, AIF1L, AIFM1, AIG1, AKIRIN1, AKR1B1, AKT3, ALDH18A1, ALDH6A1, ALKBH7, ALPL, ALYREF, AMPH, ANAPC7, ANKHD1, ANKRD13B, ANKRD36, ANKRD9, ANP32A, ANP32B, ANP32E, ANTXR1, AP1M1, AP1S2, AP3M2, APBA2, APEX1, API5, APLP1, APOO, ARAP3, ARGLU1, ARHGAP11A, ARHGAP33, ARHGEF9, ARK2C, ARL6IP6, ARMCX2, ARMH4, ARNT2, ARRB2, ARVCF, ARX, AS3MT, ASAP2, ASF1B, ASPM, ASRGL1, ASTN1, ATAD2, ATAD5, ATAT1, ATP11C, ATP1A2, ATP1B3, ATP2B1, ATP5F1A, ATP5MC2, ATP8A1, ATPAF1, AURKA, AURKB, B4GALT2, BAALC, BANF1, BARD1, BAZ1B, BCAT1, BCL2L12, BCL7A, BEX1, BEX2, BICD1, BIRC5, BLACAT1, BLCAP, BLM, BMERB1, BOD1, BRCA1, BRD7, BRD8, BRIP1, BRSK2, BSG, BTBD17, BTG1, BUB1, BUB1B, BUB3, BZW2, C12orf57, C12orf75, C17orf75, C1QBP, C1QTNF4, C21orf58, C6orf118, C9orf40, C9orf72, CA14, CA2, CACNG4, CACNG7, CACYBP, CADM2, CALM3, CAMK2N1, CAMK4, CAMKV, CAMTA1, CAPRIN1, CARM1, CASD1, CASK, CASP8AP2, CASTOR2, CBX1, CBX2, CBX5, CCAR1, CCDC112, CCDC136, CCDC138, CCDC160, CCDC167, CCDC18, CCDC74A, CCDC74B, CCDC77, CCDC88A, CCNA2, CCNB1, CCNB1IP1, CCNB2, CCNG1, CCP110, CCT2, CCT3, CCT4, CCT5, CCT6A, CCT7, CCT8, CD82, CD99L2, CDC20, CDC25A, CDC25C, CDC34, CDC45, CDC5L, CDC6, CDC7, CDCA2, CDCA3, CDCA4, CDCA5, CDCA7, CDCA7L, CDCA8, CDH10, CDH2, CDIP1, CDK1, CDK16, CDK2, CDK4, CDK5RAP2, CDK5RAP3, CDKN3, CDO1, CDS2, CDT1, CECR2, CELF1, CELF5, CELSR2, CENPA, CENPE, CENPF, CENPH, CENPK, CENPM, CENPN, CENPO, CENPU, CENPV, CEP57, CEP83, CERK, CETN2, CFAP36, CFAP91, CFDP1, CHAF1A, CHAF1B, CHAMP1, CHCHD3, CHCHD6, CHD1, CHD7, CHD9, CHEK1, CHIC2, CHN1, CHRNA5, CHTF18, CIAO2A, CIB2, CIBAR1, CIP2A, CIT, CKAP2, CKAP2L, CKAP5, CKB, CKS1B, CKS2, CLGN, CLIP3, CLNS1A, CLSPN, CLU, CMSS1, CNBP, CNIH1, CNIH2, CNKSR2, CNRIP1, CNTLN, CNTNAP2, CNTNAP3B, CNTRL, COA1, COL4A5, COL4A6, COL9A1, COLGALT2, COPG2, COPRS, COTL1, CPAP, CPSF1, CPSF3, CPSF4, CPSF6, CPT1C, CPXM1, CRB2, CREB5, CREBZF, CRMP1, CROT, CS, CSE1L, CSNK1G2, CSPG5, CSRNP3, CSRP2, CSTPP1, CTBP1, CTNNAL1, CTPS1, CTXN1, CUEDC2, CUTA, CWC27, CXXC4, CYB5B, CYFIP2, CYP51A1, CYYR1, DACH1, DAXX, DBF4, DCAF15, DCBLD2, DCLK1, DCTN2, DCTPP1, DCX, DDIT4, DDX11, DDX39A, DDX39B, DDX46, DDX6, DEK, DENND1A, DENND6B, DEPDC1, DEPDC1B, DERL3, DHCR24, DHCR7, DHFR, DHX40, DICER1, DIO3, DKC1, DLG2, DLGAP5, DLK1, DLL1, DMAC2, DMD, DMRTA1, DNA2, DNAJC9, DNALI1, DNM1, DNMT1, DNMT3B, DNPH1, DOT1L, DPPA4, DPY19L1, DPY19L2, DPYSL2, DPYSL3, DPYSL4, DPYSL5, DRD4, DSCC1, DSN1, DTD1, DTL, DTX3, DTX4, DTYMK, DUSP12, DUSP4, DUSP6, DUT, DYM, DYNC1LI1, DYNC2H1, DYNC2I2, DYNLT2B, E2F1, E2F3, E2F5, E2F7, EBP, EBPL, ECHDC1, ECI1, ECI2, ECSIT, ECT2, EED, EEF1B2, EEF1D, EEF1E1, EEF1G, EEF2, EFHC1, EFNA2, EFNB1, EFR3B, EHMT2, EIF2S3, EIF3A, EIF3E, EIF3F, EIF3H, EIF3L, EIF4A1, EIF4B, EIF4E, EIF4EBP2, ELAVL1, ELAVL2, ELOVL5, ELOVL6, ELP4, ELP5, EME1, EMID1, EMX2, ENHO, ENO2, ENTREP3, ENY2, EPB41, EPHA4, EPHB1, EPHB2, EPHX2, ERCC1, ERGIC1, ERGIC3, ERH, ERI3, ESCO2, ESD, ETV1, ETV5, EVL, EWSR1, EXO1, EXOC6, EXOSC8, EZH2, F2R, FABP7, FADS1, FADS2, FAM107B, FAM13A, FAM171A1, FAM171B, FAM181A, FAM181B, FAM216A, FAM229B, FANCA, FANCB, FANCD2, FANCG, FANCI, FANCL, FASN, FBL, FBLN1, FBXL14, FBXO5, FDFT1, FDPS, FEN1, FEZ1, FEZF1, FEZF2, FGF13, FGF17, FGF8, FGFBP3, FGFR1, FH, FHL1, FHOD3, FIGN, FJX1, FKBP10, FKBP3, FKBP5, FOXG1, FOXM1, FRZB, FSCN1, FSD1, FSD1L, FUBP1, FUCA2, FUNDC2, FUS, FUT8, FUT9, FXN, FXYD6, FYN, FZD2, FZD3, FZD5, G6PC3, GALNT12, GALNT16, GAREM2, GART, GCAT, GCSH, GDAP1, GDAP1L1, GDF11, GDI2, GGCT, GGH, GGT7, GINS2, GINS4, GJC1, GKAP1, GLDC, GLI3, GLO1, GLRX5, GLUD1, GLUL, GMNN, GMPS, GNAI2, GNB4, GNG2, GNPAT, GOT2, GPC2, GPM6A, GPM6B, GPR161, GPRC5B, GRAMD1C, GRB10, GREB1, GRIP2, GSX2, GTF3C6, GTSE1, GULP1, GYG2, GYPC, H1-0, H1-10, H1-2, H1-3, H1-4, H1-5, H2AC11, H2AC12, H2AC13, H2AC16, H2AC20, H2AC21, H2AC4, H2AC8, H2AX, H2AZ1, H2AZ2, H2BC11, H2BC18, H2BC9, H3-3A, H3C10, H3C12, H3C2, H3C4, H3C7, H3C8, H4C3, H4C4, H4C5, H4C8, HABP4, HACE1, HAT1, HAUS1, HAUS5, HAUS6, HDAC2, HDAC3, HDHD2, HDHD5, HELLS, HES4, HES5, HES6, HIGD2A, HILPDA, HINT2, HIP1, HIPK2, HIRIP3, HJURP, HMGA1, HMGB1, HMGB2, HMGB3, HMGCR, HMGCS1, HMGN2, HMGN5, HMMR, HNRNPA0, HNRNPA1, HNRNPA2B1, HNRNPA3, HNRNPAB, HNRNPC, HNRNPD, HNRNPDL, HNRNPH1, HNRNPH3, HNRNPK, HNRNPL, HNRNPLL, HNRNPM, HNRNPR, HNRNPU, HNRNPUL1, HPF1, HPRT1, HS6ST2, HSD17B7, HSP90AA1, HSP90AB1, HSPD1, HTATSF1, HTR2C, IARS1, ID4, IDH1, IDH2, IDI1, IFI6, IFT27, IFT52, IFT57, IFT74, IFT81, IFTAP, IGF2BP1, IGF2BP2, IGF2BP3, IGFBP2, IGLON5, IGSF1, IL17RD, ILDR2, ILF2, ILF3, IMMP1L, IMMT, IMPA2, IMPDH2, INCENP, INSIG1, INTU, IPO4, IPO5, IPO7, IPO9, IQCB1, IQCK, ISYNA1, ITGB3BP, ITSN1, IVNS1ABP, JADE1, JAKMIP2, JAM2, JAM3, JARID2, JPH4, JPT1, JPT2, KANSL1, KAT7, KATNAL2, KCNC1, KCNQ2, KCNT2, KCTD17, KCTD6, KDM1A, KHDRBS1, KIAA1958, KIF11, KIF14, KIF15, KIF18A, KIF1B, KIF20A, KIF20B, KIF21A, KIF22, KIF23, KIF2C, KIF4A, KIF5C, KIFC1, KLHDC8A, KLHDC8B, KLHL23, KMT2A, KMT2E, KNL1, KNOP1, KNSTRN, KNTC1, KPNA2, KPNB1, LAMA1, LAPTM4B, LAS1L, LBR, LDAH, LDB2, LDHB, LDLR, LDLRAD3, LEF1, LEMD1, LEPROTL1, LFNG, LGR5, LHX2, LIG1, LIG3, LIMD2, LIN28A, LIN28B, LIPA, LIX1, LIX1L, LLGL1, LMNB1, LMO3, LRCH2, LRP2, LRP8, LRRC20, LRRC49, LRRC4B, LRRC8D, LSAMP, LSM2, LSM4, LSM5, LSM6, LSM7, LTA4H, LUC7L2, LUC7L3, LYPLA1, LYRM4, MACIR, MACROH2A1, MACROH2A2, MAD2L1, MAML1, MAP1B, MAP2, MAP2K6, MAP4K4, MAP6, MAPK10, MAPK11, MAPK12, MAPKAPK3, MAPRE1, MARCKSL1, MBIP, MBOAT2, MCM10, MCM2, MCM3, MCM4, MCM5, MCM6, MCM7, MCUB, MDC1, ME2, MECOM, MED22, MED28, MEIS3, MELK, METRN, METTL21A, METTL3, MEX3A, MEX3B, MGST1, MIIP, MIMS2, MIS18A, MIS18BP1, MKI67, MLF1, MLLT10, MLLT3, MMAB, MMD, MMRN1, MMS22L, MND1, MOB3B, MORN4, MPHOSPH6, MPHOSPH9, MPPED1, MPPED2, MPST, MRPL15, MRPL42, MRPS27, MRPS5, MSH2, MSH6, MSI1, MSI2, MSMO1, MSN, MTA1, MTARC1, MTCL3, MTF2, MTFP1, MTHFD2, MUTYH, MVD, MVK, MXD3, MYBL2, MYCN, MYEF2, MYL6B, MYO10, MZT1, NAALAD2, NABP2, NAE1, NAP1L1, NAP1L3, NAP1L4, NASP, NAV1, NAV3, NBPF1, NCALD, NCAM1, NCAPD2, NCAPG, NCAPG2, NCAPH, NDC1, NDC80, NDNF, NDUFAF2, NEIL3, NEK2, NELL2, NEMP1, NES, NFYB, NGRN, NHP2, NICOL1, NIN, NIPSNAP1, NKAIN1, NLE1, NLGN3, NLGN4X, NME1, NME4, NME7, NMU, NONO, NOP53, NOP56, NOS2, NOVA1, NOVA2, NPM1, NPM3, NR2E1, NR6A1, NRARP, NRCAM, NRG3, NRGN, NRM, NRXN2, NSD2, NSD3, NSG1, NSMCE4A, NT5C3B, NT5DC2, NTAQ1, NUAK2, NUCKS1, NUCLEOLIN, NUDT1, NUDT10, NUDT11, NUDT21, NUDT3, NUF2, NUP107, NUP210, NUP62, NUP62CL, NUP93, NUSAP1, OAF, OARD1, ODC1, ODF2, OGT, OIP5, OLA1, ORC1, ORC6, OSBPL1A, OTX1, OTX2, PA2G4, PABIR2, PABIR3, PABPC1, PABPN1, PAFAH1B3, PAICS, PAIP2, PAK3, PAM, PAPPA, PARP1, PAX6, PAXBP1, PBK, PCBP2, PCBP4, PCCB, PCDH19, PCGF2, PCLAF, PCLO, PCM1, PCNA, PCNX4, PCSK1, PCSK9, PDE3B, PDE4B, PDE7A, PDXP, PEA15, PEBP1, PFKM, PGD, PGP, PGRMC1, PHB2, PHC2, PHF14, PHF21B, PHF6, PHGDH, PHIP, PHTF1, PHYHIPL, PIANP, PIF1, PIGF, PIGU, PIK3R3, PIMREG, PJA1, PKIA, PKN1, PLA2G3, PLAGL1, PLCG1, PLCH1, PLEKHA5, PLEKHA8, PLEKHB1, PLEKHO1, PLK1, PLK4, PLP1, PMPCB, PMS1, PNISR, PNKP, PNMA1, PNMA2, PNN, PNP, PNPLA3, POC1A, PODXL2, POLA1, POLA2, POLD1, POLD2, POLD3, POLE2, POLE3, POLR2D, POLR2H, POLR3K, POU3F2, POU3F3, POU3F4, PPA1, PPAT, PPIF, PPIL1, PPM1E, PPM1G, PPP1CC, PPP1R1A, PPP2R3B, PPP2R3C, PPP2R5E, PPP5C, PRAF2, PRC1, PRDM16, PREX2, PRIM1, PRIM2, PRKAR2B, PRKDC, PRMT1, PRMT5, PROM1, PRPF19, PRPS1, PRR3, PRR36, PRR7, PRRT2, PRTG, PSAT1, PSD3, PSIP1, PSMC3IP, PSRC1, PTBP2, PTCD3, PTGES3, PTGR1, PTK2, PTMS, PTPRS, PTPRZ1, PTTG1, PTX3, PUF60, PURG, PUS7, PXMP2, QKI, QTRT1, R3HDM1, RAB11FIP2, RAB28, RAB33A, RAB3C, RAB8B, RABL6, RACGAP1, RACK1, RAD21, RAD51AP1, RAD54B, RAD54L, RADX, RALY, RAN, RANBP1, RANBP17, RANGRF, RAP1GDS1, RASL10B, RBBP4, RBL1, RBM15B, RBM25, RBMX, RBPMS2, RCC1, RCN1, RCN2, RCOR2, REC8, REEP2, RFC2, RFC3, RFC4, RFC5, RFX2, RFX3, RFX4, RGMA, RGS10, RHEB, RHNO1, RHOU, RHPN1, RIC3, RIDA, RIMS2, RMI1, RMI2, RNASEH2A, RND2, RNF130, RNF144A, RNF157, RNF168, RNF175, RNF5, RNPS1, ROBO3, RPA1, RPA2, RPA3, RPL10A, RPL13, RPL13A, RPL14, RPL18, RPL18A, RPL21, RPL22, RPL22L1, RPL23, RPL24, RPL3, RPL35, RPL36A, RPL39L, RPL4, RPL5, RPL6, RPL7, RPL7A, RPL8, RPLP0, RPLP2, RPN2, RPRD1A, RPS10, RPS11, RPS15, RPS16, RPS17, RPS19, RPS2, RPS23, RPS27L, RPS3, RPS7, RPSA, RRM1, RRM2, RRP1B, RSL1D1, RSPO1, RSRC2, RTKN2, RTL1, RTN1, RTN3, RTRAF, RUVBL1, RUVBL2, S1PR1, SAAL1, SAC3D1, SACK1D, SAE1, SAFB, SALL2, SALL4, SANBR, SAP30, SARNP, SCAF4, SCD, SCML1, SCUBE1, SDC3, SDK2, SDR39U1, SEC11A, SECISBP2, SELENBP1, SELENON, SEMA5B, SEPTIN11, SEPTIN2, SEPTIN3, SESTD1, SET, SF1, SF3A3, SF3B3, SFPQ, SFRP1, SFRP2, SFT2D3, SFXN1, SGO1, SGO2, SH3BGRL, SHC3, SHF, SHMT2, SHPRH, SIGMAR1, SINHCAF, SIX3, SKA2, SKA3, SKIDA1, SKP2, SLAIN1, SLC16A1, SLC16A2, SLC16A9, SLC1A6, SLC20A1, SLC25A13, SLC25A3, SLC25A37, SLC25A6, SLC29A1, SLC35F1, SLC36A4, SLC39A10, SLC39A6, SLC4A7, SLC4A8, SLC6A15, SLC7A3, SLC8A1, SMARCA4, SMARCA5, SMARCB1, SMARCC1, SMARCC2, SMARCD1, SMC1A, SMC2, SMC3, SMC4, SMOC1, SMS, SMYD3, SNCAIP, SNRNP25, SNRNP40, SNRNP48, SNRNP70, SNRPA, SNRPB, SNRPD1, SNRPD2, SNRPE, SNRPF, SNRPG, SOX1, SOX11, SOX12, SOX2, SOX21, SOX3, SOX5, SOX9, SP8, SPA17, SPAG5, SPATA33, SPATA7, SPC25, SPECC1, SPINDOC, SPRY1, SPRY2, SQLE, SREBF2, SRGAP3, SRI, SRM, SRP9, SRPK1, SRRM1, SRRT, SRSF1, SRSF10, SRSF2, SRSF3, SRSF7, SRSF9, SSB, SSRP1, ST3GAL3, ST6GALNAC3, ST6GALNAC5, ST8SIA1, STARD3NL, STARD4, STIP1, STK32C, STK33, STMN1, STMN3, STRAP, SUGP2, SUMO2, SUPT16H, SUPT3H, SUV39H2, SUZ12, SYNC, SYNE2, SYT1, SYT11, SYT17, TACC3, TAF9B, TAGLN3, TBCB, TBCD, TBPL1, TCEAL2, TCEAL7, TCERG1, TCF3, TCTN1, TDRKH, TEAD2, TEDC2, TENM4, TERF1, TET1, TEX9, TFAP4, TFDP1, TFDP2, TGFBR1, THAP12, THYN1, TIMELESS, TKT, TLCD3B, TLE4, TMEFF1, TMEM123, TMEM169, TMEM170B, TMEM209, TMEM231, TMEM255A, TMEM47, TMEM59L, TMEM97, TMEM98, TMPO, TMSB15A, TMX1, TNPO3, TOP2A, TOX3, TP53I11, TPGS2, TPRKB, TPX2, TRA2B, TRAF7, TRAP1, TRAPPC6A, TRDMT1, TRERF1, TRIB2, TRIM24, TRIM28, TRIM36, TRIM44, TRIM59, TRIP13, TROAP, TSEN15, TSLIG3B, TSPAN11, TSPAN18, TSPAN5, TSPAN7, TTC28, TTI1, TTK, TTLL1, TTLL7, TTYH1, TUBA1A, TUBA1B, TUBB, TUBB2A, TUBB2B, TUBB3, TUBB4A, TUBGCP4, TUFM, TUT4, TXNRD1, TYMS, TYRO3, U2AF2, U2SURP, UBA1, UBA2, UBB, UBE2C, UBE2I, UBE2L6, UBE2N, UBE2S, UBE2T, UBL7, UBR7, UBXN11, UCHL1, UCK2, UCP2, UFSP2, UHRF1, UNG, UPF3B, UQCC2, USP1, USP10, USP3, USP39, USP44, UTP18, VANGL2, VASH1, VAT1L, VAX1, VBP1, VEPH1, VIM, VMA21, VOPP1, VPS72, VRK1, WASF1, WASF3, WDHD1, WDR18, WDR35, WDR48, WDR54, WEE1, WFIKKN1, WIPF3, WNK3, WNT5B, WSCD1, XPO1, XPO5, XPR1, XRCC1, XRCC2, XRCC5, XRCC6, XRN2, XXYLT1, YBX1, YEATS4, YIF1B, YTHDF2, YWHAE, YWHAH, YWHAQ, ZBTB12, ZBTB16, ZC4H2, ZEB1, ZEB2, ZIC1, ZIC2, ZIC3, ZIC4, ZIC5, ZMAT1, ZMIZ1, ZMYM4, ZNF219, ZNF273, ZNF280C, ZNF397, ZNF428, ZNF462, ZNF48, ZNF512, ZNF519, ZNF521, ZNF589, ZNF66, ZNF664, ZNF682, ZNF730, ZNF738, ZNF891, ZWINT

Column: 41467_2025_62523_MOESM11_ESM.xlsx-Fig_5a-g-Unnamed_42
Genes (951): A1BG, ABAT, ABHD14A, ABHD2, ABHD6, ABI2, ABRAXAS1, ADCY2, ADGRB3, ADGRG1, ADGRL3, ADGRV1, ADISSP, AFF2, AGA, AGPAT4, AHCYL2, AIG1, AK1, AKT3, ALDH6A1, ALDH9A1, ALKBH7, ALPL, AMFR, AMPD2, AMPH, ANK2, ANKRD37, ANOS1, ANTXR1, ANXA5, ANXA6, AP1M1, AP1S2, APBA2, APBB1, APCDD1, APLP1, AQP1, ARHGEF9, ARL6IP1, ARMC3, ARMH4, ARX, ASCL1, ASTN1, ATP11C, ATP1A2, ATP1B1, ATP1B2, ATP1B3, ATP2B1, ATP5MC2, ATP6AP1, ATPAF1, ATRAID, AXIN2, B4GAT1, B9D1, BAALC, BAMBI, BBIP1, BCAT1, BEX1, BEX2, BEX4, BICD1, BLCAP, BMERB1, BMP2, BMP7, BNIP3, BNIP3L, BRD3OS, BSCL2, BSG, BTBD17, C12orf76, C18orf32, C19orf81, C1GALT1C1, C1QL1, C1QTNF5, C1orf122, C1orf54, C6orf118, CA14, CA2, CACHD1, CACNG4, CACNG7, CADM2, CADM3, CADM4, CADPS, CALM2, CALM3, CALU, CAMK2N1, CANX, CASK, CBR1, CCDC107, CCDC112, CCDC167, CCDC30, CCDC74A, CCDC88A, CCPG1, CD44, CD82, CD99, CD99L2, CDC34, CDH2, CDH6, CDKN1A, CDO1, CDON, CENPV, CETN2, CFAP126, CFAP210, CFAP276, CFAP36, CFAP47, CFAP53, CFAP90, CFAP96, CFDP1, CHD7, CHKA, CHL1, CHN1, CHPF, CHRDL1, CHST7, CIB1, CIMAP3, CIRBP, CKB, CKS2, CLDN5, CLGN, CLIP3, CLNS1A, CLU, CLXN, CMBL, CNIH2, CNN3, CNPY4, CNRIP1, CNTLN, CNTNAP2, CNTNAP3B, COL11A1, COL4A5, COL4A6, COL9A2, COLEC12, COLGALT2, COMMD6, COPRS, COPS9, COPZ1, COTL1, COX7A2L, COXFA4L2, CP, CPE, CPNE2, CPT1C, CPVL, CPXM1, CRB2, CREB5, CRIP2, CRISPLD1, CRMP1, CRYZL1, CSPG5, CSRNP3, CSTPP1, CTBS, CTNNB1, CTNND2, CTSB, CTSD, CTSH, CTXN1, CUEDC2, CXADR, CXCR4, CYFIP2, CYP51A1, CYSTM1, DAAM1, DACH1, DAD1, DALRD3, DCC, DCDC2, DCHS1, DCLK1, DCLK2, DCTN2, DCX, DDAH2, DDIT3, DDIT4, DENND6B, DHCR7, DHRSX, DHX40, DIPK1B, DKK3, DLG4, DMD, DMRT3, DMRTA1, DMRTA2, DNAAF4, DNAJB2, DNAJC4, DNALI1, DNER, DNPH1, DOK5, DPCD, DPM3, DPY19L1, DPYSL2, DPYSL3, DPYSL4, DPYSL5, DRC1, DRC9, DRD4, DTD1, DTX3, DTX4, DUSP4, DYNC2LI1, DYNLL1, DYNLRB2, DYNLT1, E2F5, ECEL1, ECI2, ECRG4, EEF1A1, EEF1A2, EEF1G, EEF2, EFHC1, EFNB1, EFNB3, EGLN3, EID1, EIF1B, EIF3F, EIF3L, EIF4A2, ELMO1, ELN, ELOVL5, ELP4, EMC2, EMP2, EMX2, ENHO, ENO1, ENO2, ENPP2, EPDR1, EPHA3, EPHA7, EPHX2, ERBB4, ERG28, ERGIC1, ERGIC3, ESD, ETV5, EVL, F2R, FABP7, FADS1, FADS2, FAM107B, FAM171B, FAM181A, FAM181B, FAM229B, FAM81B, FAM89A, FAT1, FBXW9, FDFT1, FDPS, FEZ1, FEZ2, FEZF1, FEZF2, FGF13, FGF17, FGFBP3, FGFR1, FHL1, FHOD3, FIS1, FJX1, FKBP10, FMC1, FN3K, FNDC3A, FNDC4, FOXJ1, FSCN1, FSD1L, FTL, FUCA2, FUT9, FYN, FZD3, G6PC3, GAD1, GALNT12, GALNT18, GAP43, GASK1B, GCNT1, GDF11, GDI1, GDPD2, GEM, GET1, GGH, GGT7, GKAP1, GLB1, GLI3, GLIS3, GLO1, GNAI2, GNG2, GNS, GOLIM4, GOLM2, GPI, GPM6A, GPM6B, GPRC5B, GPX7, GRB10, GRHPR, GRM8, GRSF1, GSTA4, GSTM3, GSX2, GTF3C6, GULP1, GYG2, GYPC, H1-0, H1-10, H2AC25, HABP4, HDDC2, HDHD2, HES4, HES5, HEXA, HILPDA, HK2, HLTF, HMGCR, HMGCS1, HMGN2, HNRNPA1, HNRNPK, HSBP1, HSD11B1L, HSD17B4, HSPA13, HSPA9, HTR2C, HYDIN, ID3, ID4, IDH1, IDS, IFI27L1, IFI27L2, IFI6, IFIT1, IFITM2, IFT22, IFT27, IFT57, IFT80, IFT81, IFTAP, IGFBP2, IGFBP5, IGFBP7, IL17RD, ILDR2, INSIG2, INTU, IPO5, IQCK, IRF2BPL, ISCU, ITGB8, ITPKB, ITSN1, JAKMIP2, JAM2, JAM3, JPH4, KAZN, KCNIP1, KCNMB4, KCNQ2, KCTD17, KCTD6, KIAA1958, KIF21A, KIF5C, KIF9, KLHDC8B, KMT2E, KRTCAP2, LAMTOR5, LDB2, LDHB, LDLRAD3, LEMD1, LFNG, LGALS3BP, LGI1, LGMN, LHFPL6, LHX2, LIN7A, LIPA, LIX1, LIX1L, LLGL1, LMCD1, LMO3, LMX1A, LOX, LPL, LRCH2, LRP11, LRP1B, LRP2, LRP8, LRRC49, LRRC4B, LRRIQ1, LRRN1, LRRN2, LSAMP, LSM4, LY6H, LYPD1, LZTFL1, MAGED1, MAGED2, MAGEH1, MAGI2, MAP1A, MAP1B, MAP1LC3A, MAP2, MAP2K6, MAP6, MAP9, MAPK10, MAPK8IP1, MAPRE3, MARCKS, MARCKSL1, MARK1, MASP1, MCUB, ME2, MECOM, MEGF10, MEST, METRN, MFAP2, MID1, MLF1, MLLT1, MLLT3, MMD, MMRN1, MOK, MORF4L1, MORF4L2, MORN2, MPC1, MRC2, MRPS6, MSI1, MSI2, MSMO1, MSN, MSX1, MSX2, MT3, MTCL3, MTFP1, MXI1, MYEF2, MZT1, NABP2, NAP1L3, NAT14, NAV1, NCALD, NCAM1, NCSTN, NDFIP1, NDN, NDNF, NDUFA3, NDUFS8, NECAB2, NEFL, NEK6, NELL2, NES, NFIA, NGRN, NHSL1, NICOL1, NIPSNAP1, NKAIN3, NLGN3, NMB, NMU, NOVA1, NOVA2, NPAS3, NPDC1, NQO1, NR2F1, NREP, NRG3, NRN1, NRXN2, NSD2, NSMF, NTRK2, NUAK2, NUCB1, NUCB2, NXPH4, OBSL1, OCIAD1, ODC1, ODF2, OLFM2, OLFM3, OPCML, OSBPL1A, OTX1, OTX2, P3H4, P4HA1, P4HTM, PAICS, PAIP2, PAK3, PAM, PAPSS2, PARM1, PAX3, PAX6, PBXIP1, PCDH9, PCDHGB6, PCGF2, PCP4, PCSK1N, PDK1, PDLIM2, PDLIM3, PDLIM5, PDZD11, PEA15, PFKM, PGAP4, PGD, PGLS, PGRMC1, PHC2, PHGDH, PHTF1, PHYHIPL, PIANP, PIERCE1, PIP5K1B, PIR, PJA1, PKM, PKN1, PLAAT3, PLAGL1, PLCB1, PLCH1, PLEKHA5, PLEKHB1, PLP1, PLPPR1, PLPPR3, PMEL, PMP22, PNMA1, PNMA2, PODXL2, POLR2I, POMGNT2, PON2, POR, POU3F2, POU3F3, PPIL6, PPP1R14C, PPP1R1A, PRAF2, PRCP, PRDM16, PRDX3, PREX1, PRKAR2B, PRMT2, PRNP, PRPH, PRPS1, PRR3, PRR36, PRR7, PRRT2, PRUNE2, PSAP, PSAT1, PSENEN, PTGDS, PTMS, PTPRA, PTPRO, PTPRS, PTPRZ1, PUF60, QKI, RAB33A, RAB6B, RAB8B, RABAC1, RAD21, RAP1GDS1, RARRES2, RAX, RBFOX1, RBM47, RBMX, RCN1, RCN2, RCOR2, RDH10, RDH11, REEP2, RFK, RFTN1, RFX2, RFX3, RFX4, RGMA, RGS5, RHBDD2, RHEB, RHPN1, RIDA, RIPPLY3, RNF13, RNF130, RNF146, RNF5, ROBO3, RPE65, RPGR, RPL21, RPN1, RPN2, RPS27, RPS27L, RSPH1, RSPH9, RSPO1, RSPO2, RSPO3, RTN1, RTN3, RUFY3, S100B, S1PR1, SALL2, SARAF, SAT2, SAXO6, SCAMP1, SCCPDH, SCD, SCD5, SCG5, SCHIP1, SDC2, SDC3, SDCBP, SDR39U1, SEC11C, SELENBP1, SELENOM, SELENON, SEMA5B, SEMA6A, SEPTIN11, SEPTIN2, SERF2, SERINC1, SERPINB6, SERPINE2, SERPING1, SEZ6L2, SFRP1, SFRP2, SGCB, SH3BGRL, SHC3, SHMT2, SHTN1, SIAE, SIGMAR1, SIX3, SLC13A4, SLC15A4, SLC16A1, SLC16A2, SLC1A3, SLC20A1, SLC22A17, SLC25A23, SLC29A4, SLC2A1, SLC2A12, SLC35F1, SLC39A6, SLC3A2, SLC4A10, SLC4A5, SLC5A3, SLC7A8, SLC8A1, SLIT1, SLIT2, SMARCC2, SMIM29, SMOC1, SNCAIP, SNRPA, SNTA1, SOD1, SOX1, SOX11, SOX2, SOX21, SOX3, SOX5, SOX6, SOX9, SP5, SP8, SPA17, SPACA9, SPAG16, SPAG6, SPAG9, SPARC, SPARCL1, SPATA17, SPATA6, SPCS1, SPON1, SPRY1, SPRY2, SPTSSA, SQLE, SRGAP3, SRI, SRP14, SRP9, ST6GALNAC3, ST6GALNAC5, STARD3NL, STC2, STK32C, STK33, STMN3, STMN4, STMP1, STRAP, SULF1, SULF2, SYNE2, SYNGAP1, SYT1, SYT11, SYT14, SYT17, SYT4, TAF7, TAGLN3, TBCB, TCEA1, TCEAL2, TCEAL3, TCEAL4, TCEAL7, TCN2, TCTN1, TENM3, TEX9, TGFBR1, TGIF1, THRA, TIMP3, TKT, TLE4, TMCO1, TMED10, TMED4, TMEFF1, TMEM123, TMEM132A, TMEM158, TMEM230, TMEM231, TMEM38B, TMEM45A, TMEM47, TMEM59L, TMEM65, TMEM67, TMEM98, TMSB15A, TNC, TOM1L1, TOMM7, TOX, TOX3, TPBG, TPGS2, TPP1, TRABD2B, TRDMT1, TRH, TRIB2, TRIB3, TRIM24, TRIM9, TRO, TRPM3, TSPAN15, TSPAN18, TSPAN3, TSPAN4, TSPAN5, TSPAN7, TTLL1, TTLL7, TTR, TTYH1, TTYH3, TUBA1A, TUBB2A, TUBB2B, TUBB3, TUSC3, TXNDC15, UBA1, UBXN11, UCHL1, UFSP2, USP11, VANGL2, VAT1, VAT1L, VEGFB, VEPH1, VIM, VKORC1, VOPP1, VSTM2L, WASF1, WASF3, WASHC1, WBP1, WBP2, WDR54, WFIKKN2, WFS1, WLS, WNT7B, WNT8B, WSCD1, XPR1, XXYLT1, YBX1, YWHAE, YWHAQ, ZBTB20, ZCCHC18, ZDHHC9, ZEB1, ZEB2, ZFHX4, ZFYVE16, ZIC1, ZIC2, ZIC3, ZIC4, ZIC5, ZMAT1, ZMYND10, ZNF219, ZNF428, ZNF483, ZNF503, ZNF521, ZNF536, ZNRF3, ZSCAN18

Column: 41467_2025_62523_MOESM11_ESM.xlsx-Fig_5a-g-Unnamed_45
Genes (1419): A1BG, AASDHPPT, ABAT, ABCC9, ABHD14A, ABHD16A, ABI2, ACAP3, ACAT2, ACLY, ACSL4, ACTB, ACTG1, ACTL6B, ACTR10, ACTR1A, ACVR2B, ADA2, ADCY2, ADCYAP1, ADD2, ADGRB1, ADGRG1, ADGRL3, AFAP1, AFDN, AFF2, AFF4, AGAP1, AGAP3, AGO1, AGPAT1, AGPAT4, AGTPBP1, AK1, AKAP6, AKAP8L, AKIRIN2, AKR1C1, AKR1C2, AKT3, ALKBH7, AMER2, AMPH, ANAPC13, ANK2, ANK3, ANKFN1, ANKRD13B, ANKRD13D, ANKRD46, ANKS1B, ANTXR2, AP1M1, AP1S2, AP2A2, AP3B2, APBA2, APBB1, APBB3, APC, APC2, APEX1, APLP1, ARC, ARHGAP21, ARHGAP33, ARHGDIG, ARHGEF25, ARHGEF7, ARHGEF9, ARID1A, ARID4A, ARID4B, ARK2C, ARL8A, ARMCX1, ARMCX3, ARMH4, ARPC5, ARRB2, ARVCF, ARX, ASCL1, ASPHD1, ASTN1, ATAD1, ATAT1, ATCAY, ATF2, ATF7IP, ATL1, ATP1A3, ATP1B1, ATP1B2, ATP1B3, ATP2A1, ATP5F1B, ATP6AP1, ATP6V0A1, ATP6V0B, ATP6V1B2, ATP6V1F, ATP6V1G1, ATP6V1G2, ATP8A1, ATRX, ATXN7L2, ATXN7L3B, AUTS2, AZIN1, B3GAT1, B3GAT2, BAALC, BACH2, BAG6, BAIAP2, BASP1, BAZ2B, BBIP1, BBLN, BCL7A, BEX1, BEX2, BEX4, BICD1, BLACAT1, BLCAP, BMERB1, BNIP3L, BRD3, BRINP2, BRK1, BRSK1, BRSK2, BRWD1, BSCL2, BSDC1, BSN, BTBD10, BTBD17, BTF3L4, BTG1, BZW2, C11orf96, C12orf57, C12orf76, C14orf132, C18orf32, C1QL1, C1QTNF4, C1orf122, C1orf54, CACFD1, CACNA1A, CACNA2D1, CACNB3, CACNG4, CACNG7, CADM1, CADM2, CADM3, CADM4, CADPS, CALCOCO1, CALM1, CALM2, CALM3, CAMK2N1, CAMK2N2, CAMK4, CAMKV, CAPRIN1, CARMIL3, CASD1, CASK, CASTOR2, CBARP, CBFA2T2, CBFB, CBLB, CCDC107, CCDC112, CCDC136, CCDC167, CCDC184, CCDC50, CCDC82, CCDC88A, CCDC90B, CCDC92, CCNB1IP1, CCNDBP1, CCNI, CCSAP, CCSER2, CCT2, CCT6A, CD200, CD24, CD99L2, CDC34, CDC42, CDC42EP4, CDH10, CDH2, CDH7, CDK14, CDK16, CDK5R1, CDK5R2, CDK8, CDKN1C, CDKN2D, CDO1, CDS2, CECR2, CELF1, CELF3, CELF4, CELF5, CELF6, CELSR2, CELSR3, CEND1, CENPV, CEP126, CEP15, CEP170, CEP85L, CEP97, CERK, CERKL, CFAP298, CFAP36, CFL1, CHD4, CHD7, CHGA, CHGB, CHN1, CHN2, CHRNA1, CHRNA3, CHRNA5, CHRNB4, CHRNG, CHST8, CIAO2B, CIB2, CIRBP, CKB, CLASP2, CLCN5, CLDND1, CLGN, CLIP2, CLIP3, CLSTN2, CMAS, CMIP, CNIH2, CNKSR2, CNR1, CNRIP1, CNTN1, CNTN2, CNTNAP2, CNTNAP3B, CNTNAP5, COMMD6, CORO1A, CORO1C, CORO2B, CORO7, COTL1, COX17, COX7A2, COX7A2L, CPE, CPLX2, CPT1C, CRABP1, CRACD, CRAT, CRIP2, CRMP1, CRYZL1, CS, CSNK1E, CSRNP3, CSTPP1, CTBP1, CTBP2, CTIF, CTNNA2, CTNND2, CTXN1, CUEDC2, CUTA, CXADR, CXCR4, CYB5R3, CYCS, CYFIP2, CYP51A1, CYTH2, DAAM1, DACH1, DACT3, DBN1, DCAF7, DCC, DCHS1, DCLK1, DCLK2, DCTN1, DCTN2, DCTN3, DCTN4, DCX, DDAH2, DDHD1, DDIT4, DDX24, DDX5, DDX6, DENND2A, DENND6B, DHPS, DHRS7, DHX36, DIRAS1, DISP3, DLG2, DLG4, DLGAP4, DLL1, DLL3, DLX1, DLX2, DLX5, DMRTA1, DMTN, DNAJA1, DNAJB5, DNAJB6, DNAJC12, DNAJC18, DNALI1, DNER, DNM1, DNM3, DPF1, DPP10, DPYSL2, DPYSL3, DPYSL4, DPYSL5, DRAXIN, DTD1, DTX1, DTX3, DUSP10, DUSP26, DUSP4, DUSP8, DVL3, DYNC1H1, DYNC1I2, DYNC1LI1, DYNC1LI2, DYNLL1, DYNLT1, EBF1, EBF2, ECEL1, EEF1A2, EEF2, EFHC1, EFNA3, EFNB1, EFNB3, EID1, EIF1B, EIF3L, EIF4A2, EIF4G2, ELAVL2, ELAVL3, ELAVL4, ELMOD1, ELOVL4, EMX2, ENC1, ENHO, ENO2, ENY2, EOMES, EPB41, EPC1, EPHA3, EPHA5, EPHB2, EPS8L1, ERC2, ETV1, EVL, EWSR1, EXOC1, EXOC5, EYS, F2R, FABP3, FADS1, FADS2, FAM107B, FAM110A, FAM117B, FAM131A, FAM131B, FAM171A1, FAM171A2, FAM171B, FAM219A, FAM229B, FAM241B, FAM32A, FAT4, FAXC, FBLN1, FBRSL1, FBXL16, FBXO10, FDFT1, FDPS, FEZ1, FEZF1, FEZF2, FGD4, FGF13, FHL1, FHOD3, FJX1, FKBP1B, FMC1, FMN2, FNBP1L, FNDC5, FOXG1, FRMD3, FRMD5, FRRS1L, FRYL, FSCN1, FSD1, FSD1L, FSTL5, FUBP1, FUNDC1, FUT9, FXYD6, FXYD7, FYN, FZD1, FZD3, GABARAP, GABARAPL1, GABARAPL2, GABRA3, GABRB3, GAD1, GAD2, GADD45G, GAP43, GDAP1, GDAP1L1, GDF11, GDI1, GDPD1, GET1, GFOD2, GFRA1, GGT7, GKAP1, GLCCI1, GLDC, GLUL, GMIP, GNAI2, GNAO1, GNB1, GNB2, GNG2, GNG3, GNG4, GNG8, GPC2, GPM6A, GPM6B, GPR137C, GPR162, GPRIN1, GPRIN3, GPS2, GRAMD1A, GRB2, GRIA1, GRIA2, GRIK2, GRINA, GRIPAP1, GSE1, GSK3A, GSK3B, GSTA4, GUCY1A2, H1-0, H1-10, H2AC25, H3-3A, H3-3B, HAGH, HCN1, HCN3, HDAC2, HDAC5, HDGFL3, HECTD4, HECW1, HERC1, HERC2, HES5, HES6, HIC2, HIP1R, HMGCLL1, HMGCR, HMGCS1, HNRNPA0, HNRNPA1, HNRNPDL, HNRNPH3, HNRNPK, HOMER3, HPCA, HPCAL1, HSBP1, HSD11B1L, HSDL1, HSF2, HSP90AA1, HSPA13, HTATSF1, IDH1, IDS, IFT27, IFT81, IGFBP2, IGFBPL1, IGLON5, IGSF1, IGSF9B, INA, INAFM1, ING4, INSM1, INSM2, IPO9, IQSEC1, IRGQ, IRX1, ISCA1, ISLR2, IVNS1ABP, JAKMIP2, JAM3, JARID2, JPH4, JPT1, JUND, KALRN, KAT6A, KAT6B, KATNAL1, KCNB1, KCNB2, KCNH8, KCNJ6, KCNK3, KCNN1, KCNQ2, KCTD13, KCTD17, KDM1A, KDM5B, KDM6B, KHDRBS1, KIAA0408, KIAA1191, KIAA1958, KIDINS220, KIF19, KIF1A, KIF1B, KIF21A, KIF21B, KIF3A, KIF3C, KIF5A, KIF5B, KIF5C, KIFAP3, KLC1, KLC2, KLF7, KLHDC8A, KLHDC8B, KLHL23, KLHL24, KLHL35, KLHL7, KMT2A, KMT2C, KMT2E, KMT5B, KMT5C, L1CAM, LAMTOR5, LANCL1, LBH, LCOR, LCORL, LDB1, LDB3, LEMD1, LEPROTL1, LHX2, LHX5, LHX9, LIMD2, LIMK1, LIN7A, LINGO1, LIX1L, LLGL1, LMBR1L, LMO1, LMO2, LPCAT4, LRCH2, LRP8, LRRC20, LRRC26, LRRC49, LRRC4B, LRRC8D, LRRN1, LSAMP, LTAP1, LUC7L, LUC7L3, LY6H, LZTS1, MACO1, MACROH2A1, MACROH2A2, MAD2L2, MAGEF1, MANEAL, MAP1A, MAP1B, MAP1LC3A, MAP1LC3B, MAP1S, MAP2, MAP3K13, MAP4, MAP4K4, MAP6, MAP7D1, MAPK10, MAPK11, MAPK6, MAPK8, MAPK8IP1, MAPK8IP2, MAPRE1, MAPRE2, MAPRE3, MAPT, MARCHF1, MARCHF5, MARCHF6, MARCKS, MARCKSL1, MARK1, MAST1, MATCAP1, MCTS1, MDGA1, ME2, MEAF6, MED17, MEGF11, MEGF9, MEIS3, MEST, METRN, MEX3A, MEX3B, MFNG, MIB1, MICAL1, MID1IP1, MIDN, MIEN1, MINDY2, MKRN1, MLF1, MLLT11, MMD, MMGT1, MOAP1, MORF4L2, MORN4, MPPED2, MREG, MRPL42, MRPS21, MSANTD3, MSANTD4, MSI1, MSI2, MSMO1, MTA1, MTCH2, MTCL3, MTF2, MTHFD2, MTMR4, MTMR6, MTSS1, MTURN, MVB12B, MVD, MXI1, MYCBP2, MYCL, MYEF2, MYL6, MYL6B, MYO15A, MYO1B, MYO5A, MYO6, MYT1, MYT1L, NABP2, NACAD, NAP1L3, NAP1L5, NAPA, NAPB, NARF, NAT14, NAV1, NAV3, NBEA, NCALD, NCAM1, NCAN, NCS1, NDFIP1, NDRG4, NDUFA5, NDUFA7, NDUFB8, NDUFS2, NECAB2, NECAB3, NECAP1, NEFL, NEFM, NELL1, NELL2, NES, NEUROD1, NEUROD4, NEUROG1, NFASC, NGFR, NGRN, NHLH1, NHSL1, NICOL1, NIN, NIPSNAP1, NKAIN1, NKAIN3, NKIRAS2, NMNAT2, NONO, NOSIP, NOVA1, NOVA2, NPAS4, NPDC1, NPTX2, NR2F1, NRCAM, NREP, NRN1, NRXN1, NRXN2, NRXN3, NSD3, NSG1, NSG2, NT5C3B, NTRK1, NTRK3, NUDT10, NUDT11, NUDT3, NUMA1, NUMBL, NYAP1, OAZ2, OCIAD2, ODF2L, OGA, OLFM1, OLFM2, ONECUT1, ONECUT2, ORMDL3, OS9, OTUB1, P2RX3, PAFAH1B3, PAIP2, PAK2, PAK3, PAK5, PALM, PAM, PAPSS1, PAQR3, PARP6, PAX6, PAXBP1, PBRM1, PBX3, PCBP4, PCDH15, PCDH9, PCDHA4, PCDHB2, PCDHGB6, PCLO, PCMT1, PCNX4, PCSK1, PCSK1N, PCSK2, PDE4DIP, PDE5A, PDE6D, PDXP, PDZD4, PDZRN4, PEA15, PEBP1, PEG10, PET100, PEX5L, PFDN2, PFDN4, PFKM, PGAP1, PGAP4, PGD, PGM2L1, PGRMC1, PHC2, PHF14, PHF21B, PHLDA1, PHTF1, PHYHIPL, PIANP, PIK3R3, PIN1, PIN4, PIP4P2, PJA1, PJA2, PKIA, PKIG, PKN1, PLCG1, PLCL1, PLEKHA6, PLEKHO1, PLK3, PLPPR1, PLPPR2, PLPPR3, PLXNA3, PNMA1, PNMA2, PNPLA8, PODXL2, POLB, POU2F2, POU3F1, POU3F2, POU3F3, POU4F1, PPA1, PPFIA2, PPM1B, PPM1E, PPM1L, PPP1R14B, PPP1R17, PPP1R18, PPP1R1A, PPP2CA, PPP2R2B, PPP2R5B, PPP3CB, PRAF2, PRDM8, PRDX1, PREP, PREX1, PRKAR2B, PRKCG, PRMT1, PRMT2, PROX1, PRR3, PRR36, PRRC2B, PRRT2, PRXL2A, PSD, PSD3, PSMF1, PTBP2, PTMS, PTOV1, PTP4A3, PTPRN, PTPRN2, PTPRO, PTPRS, PTPRZ1, PTS, PTTG1IP, PWWP3A, PYGB, QPCT, R3HDM2, RAB11B, RAB15, RAB26, RAB2A, RAB30, RAB33A, RAB39B, RAB3A, RAB3B, RAB3C, RAB5B, RAB6A, RAB6B, RAB8B, RAB9B, RABAC1, RALGDS, RALY, RALYL, RAP1GDS1, RAPGEF6, RASA4, RASD1, RASGEF1B, RB1CC1, RBFOX1, RBFOX2, RBM15B, RBM6, RBMX, RBP1, RBPJ, RC3H2, RCAN2, RCN2, RCOR2, REEP1, REEP2, RELN, REM2, RERE, RFTN1, RFX3, RGMA, RGMB, RGS16, RHBDD2, RHOU, RIC3, RIMS2, RIMS3, RIPOR2, RND2, RNF11, RNF130, RNF146, RNF20, RNF24, RNF38, RNF44, RNF5, ROBO1, ROBO2, ROBO3, ROGDI, RORB, RPAIN, RPRM, RPS27L, RPS6KA2, RPS6KL1, RRAGB, RSBN1, RSF1, RSRC2, RTF1, RTL5, RTL8A, RTL8C, RTN1, RTN2, RTN3, RTN4, RTN4RL2, RUFY2, RUFY3, RUNDC3A, RUNX1T1, RUSC2, S100A13, SACS, SAMD14, SANBR, SAP30, SARAF, SARM1, SAXO6, SBK1, SCAMP1, SCAMP5, SCAND1, SCARB2, SCG2, SCG3, SCG5, SCHIP1, SCN2A, SCN3A, SCN3B, SCN8A, SCRT1, SCRT2, SDC3, SDR39U1, SEC11C, SECISBP2, SEMA6A, SEMA6B, SEMA6C, SEMA6D, SENP7, SEPTIN3, SEPTIN4, SEPTIN5, SEPTIN6, SERINC1, SERP2, SESTD1, SETBP1, SEZ6L, SEZ6L2, SGCB, SGIP1, SH2D3C, SH3BGRL3, SHC2, SHD, SHF, SHISA5, SHOX2, SINHCAF, SIX3, SKP1, SLAIN1, SLC16A2, SLC17A6, SLC17A7, SLC1A2, SLC1A6, SLC22A17, SLC25A14, SLC25A36, SLC32A1, SLC36A4, SLC39A6, SLC4A7, SLC4A8, SLC6A15, SLC8A1, SLC8A2, SLIT1, SMAP2, SMARCA4, SMARCA5, SMARCAD1, SMARCB1, SMARCC1, SMARCC2, SMARCD1, SMARCE1, SMIM18, SMIM29, SMOC1, SMPD3, SMS, SNAP25, SNAP91, SNAPC3, SNCG, SNN, SNRPB2, SNRPN, SNX4, SORBS1, SOX11, SOX3, SOX4, SOX5, SP8, SP9, SPAG9, SPAST, SPATA7, SPSB3, SPTAN1, SPTBN2, SQLE, SREBF2, SRGAP3, SRI, SRP14, SRP9, SRPK2, SRRM3, SRRM4, SSBP3, SSC4D, SSH2, SSR4, SSTR2, ST18, ST6GALNAC5, ST7, ST8SIA2, ST8SIA4, STARD3NL, STK32A, STK39, STMN1, STMN2, STMN3, STMN4, STMP1, STRAP, STRN4, STX12, STX1A, STX1B, STX2, STXBP1, SULT4A1, SUN2, SUPT4H1, SV2A, SVBP, SVOP, SYN1, SYNC, SYNE2, SYNGR3, SYP, SYT1, SYT11, SYT14, SYT4, SYT5, TAC1, TACC2, TAF7, TAGLN3, TAOK1, TBC1D10B, TBC1D16, TBCB, TBCK, TBPL1, TBR1, TCAF1, TCEAL2, TCEAL3, TCEAL5, TCEAL7, TCF12, TCF4, TDG, TECPR1, TENM4, TERF2IP, TESC, TFDP2, TGFBR1, TH, THBS3, THRA, THSD7A, THSD7B, TIA1, TLCD3B, TLE1, TMCC2, TMEFF1, TMEM132A, TMEM145, TMEM14A, TMEM151B, TMEM158, TMEM163, TMEM169, TMEM198, TMEM35A, TMEM59, TMEM59L, TMEM97, TMOD2, TMSB10, TMSB15A, TMSB4X, TMTC4, TMX4, TNC, TNFAIP1, TNKS, TNPO1, TNRC6B, TOP1, TOX, TOX3, TP53BP1, TP53I11, TP53INP2, TPGS2, TPPP3, TPST1, TRAK1, TRIB2, TRIM13, TRIM2, TRIM24, TRIM36, TRIM44, TRIM62, TRIR, TRMT9B, TRO, TSG101, TSPAN13, TSPAN18, TSPAN3, TSPAN5, TSPAN7, TSPYL4, TTC28, TTC3, TTC9B, TTLL7, TUBA1A, TUBB, TUBB2A, TUBB2B, TUBB3, TUBB4A, TULP4, TXNDC16, UBA1, UBALD2, UBE2D1, UBE2E3, UBE2L6, UBE2S, UBQLN1, UBQLN2, UBXN1, UCHL1, UCP2, UNC13A, UNC13B, UNC5A, UNC79, UNCX, UQCC6, USB1, USP11, USP22, USP33, VAMP2, VANGL2, VASH1, VAT1, VBP1, VCAN, VEZF1, VEZT, VGF, VPS26B, VPS28, VPS37D, VPS72, VSTM2L, WASF1, WASHC1, WBP2, WDR17, WDR47, WDR54, WIPI1, WSB1, WSB2, WSCD1, XKR4, XKR7, XPR1, XTBD1, YBX1, YIPF3, YLPM1, YPEL1, YPEL3, YWHAB, YWHAE, YWHAG, YWHAH, YWHAQ, YWHAZ, ZBTB16, ZBTB18, ZBTB20, ZC2HC1A, ZC3H12C, ZC4H2, ZCCHC12, ZCCHC18, ZDHHC9, ZEB1, ZEB2, ZFHX2, ZFHX4, ZFP90, ZFR, ZFTA, ZIC1, ZIC2, ZIC3, ZIC4, ZIC5, ZKSCAN1, ZMIZ1, ZNF195, ZNF254, ZNF292, ZNF358, ZNF385A, ZNF428, ZNF445, ZNF462, ZNF48, ZNF493, ZNF512, ZNF536, ZNF606, ZNF608, ZNF664, ZNF71, ZNF711, ZNF737, ZNF738, ZNF804A, ZNF821, ZNF84, ZNF91, ZSCAN18, ZSCAN9, ZSWIM5, ZSWIM6
